Paper: PMC11659111
Source: Rummagene, which extracts columns of genes from supplementary tables. Genes are given as human symbols even where the study used another organism, and not in the table's order.

Column: BCPT-136-0-s001.docx-1-Transporter; BCPT-136-0-s001.docx-3-Transporter
Genes (6): ABCC3, ABCC4, ABCG2, SLCO1B1, SLCO1B3, SLCO2B1

Column: BCPT-136-0-s001.docx-2-Transporter
Genes (5): ABCC3, ABCC4, SLCO1B1, SLCO1B3, SLCO2B1
